Paper: PMC12572219 (part 1 of 3)
Source: Rummagene, which extracts columns of genes from supplementary tables. Genes are given as human symbols even where the study used another organism, and not in the table's order.

Column: 41598_2025_Article_21754.nxml-Table_1-Symbol
Genes (18): HLA-DRA, HLA-DOA, HLA-DQA2, TSHR, FURIN, HLA-DQA1, AGER, IL15RA, IL10RA, HLA-DMB, HLA-DQB1, HLA-A, TAPBP, MICA, SEMA5A, HLA-DMA, HLA-DRB5, LCP2

Column: 41598_2025_Article_21754.nxml-Table_2-Symbol
Genes (28): HLA-E, HLA-F, HLA-DQA2, HLA-DQA1, HLA-DOA, EGFR, HLA-DRA, CX3CL1, RASGRP1, TNFSF18, PRKCB, TNF, DEFB1, HLA-DRB5, LTA, FGF5, HLA-DPA1, SH3BP2, HLA-DQB1, HLA-DMA, IL12A, HLA-DMB, HLA-G, MICB, HLA-A, AGER, CD40, MICA

Column: 41598_2025_Article_21754.nxml-Table_3-ProbeID
Genes (23): BMPR1A, TNFRSF4, MALT1, PPIA, MICB, PTPN11, TNFRSF19, VAV1, IL23A, FGFRL1, TSHR, CCR6, IFNGR1, IL32, TNFSF13, ITK, MMP9, HCK, IRF1, PTX3, BACH2, CD3D, TNFRSF18

Column: 41598_2025_Article_21754.nxml-Table_3-Symbol
Genes (24): TNFSF13, IL32, ITK, PTPN11, PPIA, IL23A, TSHR, TNFRSF4, BMPR1A, BACH2, MICB, PTX3, IFNGR1, HFE, HCK, VAV1, TNFRSF19, MALT1, CD3D, CCR6, TNFRSF18, IRF1, FGFRL1, MMP9

Column: 41598_2025_Article_21754.nxml-Table_5-ProbeID
Genes (11): IRF3, HDGF, TNFSF8, CTF1, HSPA1A, FGFRL1, NFKB1, CCL22, MMP9, PDGFC, ARRB1

Column: 41598_2025_Article_21754.nxml-Table_6-Outco_Gene
Genes (6): TSHR, HFE, MMP9, BACH2, TNFRSF4, IL32

Column: 41598_2025_21754_MOESM3_ESM.xlsx-Table_S1-Unnamed_2; 41598_2025_21754_MOESM3_ESM.xlsx-Table_S3-Unnamed_2
Genes (1017): IFNAR1, FGF14, CCL24, FGF4, LCNL1, ACTA1, MDK, CGA, LTBP4, RORB, CXCL1, IL13, HAMP, ORM2, TAPBP, PPIA, FGF21, RAET1L, IL17D, A2M, NCR3, RFXAP, CCR9, FSHB, FGF6, ANGPTL4, MCHR1, FGF3, HLA-G, NCOR2, PTN, NFKBIA, NLRX1, GMFG, GAST, S100A6, S100A11, PSMC3, CD1E, RLN3, TUBB3, TGFB3, SEMA4A, FGF20, ELN, FGFR2, PPP3R2, PGLYRP3, CSF1R, TRPC4AP, CCR5, GDF5, CDK4, BMP7, NCR1, PIK3R3, NCR2, PROK1, NOS2, IL18, AKT3, TNFSF9, PROC, TCF7L2, PDIA2, WNT5A, HSPA2, PDGFD, NR1D2, IRF5, CSK, LRSAM1, TNFRSF19, MMP9, FGF19, RNASEL, KRAS, PRLH, ELAVL1, PDGFB, CD8B, MAPK3, KCNH2, CLEC11A, CD247, NR2E1, VCAM1, PRLHR, CXCL3, PRLR, CDC42, C5AR1, CTLA4, NRTN, GH2, SEMA3C, GDF15, HMOX1, LYN, CMTM2, NRP2, TRH, IL36B, NOD1, LANCL1, NFYB, MBL2, NRG2, SECTM1, TGFB2, PRKCQ, MASP2, IL36R, TAP2, FGFR1, NFAT5, CD79A, CAT, CMTM3, CXCL12, ANGPT4, PSMC1, OLR1, ZAP70, EBI3, PRKCA, CCL20, FABP7, NFATC2, CXCL2, SEMA6B, HSPA8, HLA-DPA1, CD86, TNFRSF18, DEFA1, CIITA, CD244, CSF2, CSF3R, UMODL1, HGF, PRL, MICB, CCR8, CCL11, OPRK1, DCD, HLA-DOA, CD74, HLA-C, FOS, PF4V1, SEMA4C, GMFB, LCN12, RXRA, KL, CBL, AGER, ANGPT1, MC2R, EDN3, CCRL2, CD40, CORT, NFYC, OASL, ENG, IL33R, LEAP2, HLA-DMB, TRAF3, AHNAK, IFNG, NGF, PML, IL22RA2, BCL3, TSLP, CHGB, NOX4, BMP4, TGFBR1, HLA-DOB, PSMD3, FGFRL1, DEFB136, FGF5, PCSK1, TNFRSF8, S100A3, NFYA, LCN8, TNFSF8, MC3R, JAK2, IL17RE, SEMA5B, SEMG2, PDK1, ANGPTL1, FURIN, NPY, BMP1, TGFA, SEMA3F, PTGDR2, ANXA6, LCP2, MAP2K2, CXCR4, SDC2, HLA-DPB1, PI3, TRHR, BDNF, MSR1, GDNF, CCL27, GREM2, SHC4, IL22, NFATC4, XCL1, AVP, IFNAR2, AQP9, CXCR2, TAC1, FGF2, SCG2, NR1H2, PDGFRL, IGH, FYN, HSP90AB1, NR5A2, MANF, LMBR1, BMPR1A, GALR2, PTGDS, R3HDML, LGMN, FGFR4, GHRL, JAK1, SEMA5A, CARD11, UBXN1, AMH, CRLF1, NR1H4, HTR3A, PPARD, TNFRSF12A, SYTL1, CCR4, FSHR, HLA-DMA, AGTR1, CYSLTR2, MAP3K14, HTR3C, DEFB127, FGF12, UNC93B1, PCSK2, ISG15, SDC4, IL4R, FABP6, GFAP, STAT1, PF4, NR3C2, CXCR6, LTB, PDGFRB, TACR1, IL11, CHGA, RAC1, PTGER1, BPIFB6, NR1I2, NRP1, LGR4, SEMA4F, LRP1, TLR4, BMP8B, XCL2, NR2F1, S100A9, IL27RA, FABP3, S100A13, S100A2, GALR3, PTH, CRP, IL22RA1, GDF3, CLEC4M, OSGIN1, PTGFR, HLA-DQB1, SHC3, IRF7, PLXNC1, IL1R1, PDGFRA, NOX5, LHB, IL23A, SEMA6C, PPARG, KDR, TNFRSF4, CCL22, IL17RA, IFNA2, CMTM6, VEGFC, CSF1, HSPA5, PDF, CLDN4, BIRC5, TNFSF10, VAV3, PSMB8, BMP5, PSMD13, PPP3R1, TNFRSF17, BPIFA3, LMBR1L, CCR3, BPIFB2, ISG20, WFDC2, PRF1, SEMA3G, LALBA, ULBP1, OBP2A, PYY, BMP3, ITGB2, RAF1, MAPK1, CANX, TNFRSF11B, TGFBR3, HLA-E, DEFB135, PTK2, LTBR, TEC, ADCYAP1R1, TFR2, CMTM1, THRB, ADRB2, SEMA4B, CCL25, CCL3, MICA, CHP2, LTB4R, GIPR, SRC, NFKBIE, NTF3, VAV2, PENK, RXRG, TNFSF13, DEFB116, VDR, PAK1, MAP2K1, LEFTY2, WFIKKN1, HNF4G, SAA1, GNRH2, IL15RA, KLKB1, LBP, KIR2DS4, RHOA, PIK3CA, CTSS, MAPT, HLA-F, GNRHR, HSPA1B, PLSCR1, CCR10, CCL4L1, ESM1, FLT4, GCG, CXCL14, INHBA, RORC, CTSG, CALCB, ESRRB, BMP8A, NENF, BMP6, SCGB3A1, NMB, SH2D1B, APOD, REG3G, MIF, LIFR, LTBP1, TNFRSF21, PSMD2, TLR3, PLXNA1, CALCRL, HRG, PRDX1, ULBP3, XCR1, MALT1, GALP, SSTR1, ESR1, CD3G, NFKBIZ, SFTPD, PGLYRP1, NDRG1, GIP, EDN2, FAM3D, CCR1, AVPR1A, RBP7, MUC4, OGFR, PPP3CC, GRN, BLNK, UTS2, FGF11, PTK2B, PGRMC2, SLC22A17, SEMA3E, CXCL16, ARRB1, CSRP1, DCK, CNTF, SLURP1, CXCL9, GAL, DEFB115, OPRD1, ITGAL, PAK2, NR1H3, B2M, ESRRG, TOR2A, ZYX, RARG, PIK3R5, LGR6, PRKCB, FGF1, CHIT1, RBP4, CALCR, LYZ, NAMPT, FGF8, CCR6, OBP2B, CMKLR1, NPR1, ACVR1C, GHR, FGF7, TNFRSF10A, CSPG5, DEFB124, IL21R, PTGS2, S100A7, PRKCG, PGLYRP2, CRHR1, C3, MX1, INS, LTF, CSF2RB, RETNLB, CCL5, INSL3, IL11RA, PIK3R1, AGT, EGFR, NOX3, CX3CL1, RAET1G, IL9, SPAG11B, NRG4, NPPA, IL27, COLEC10, PPARA, CTSB, PPY, CD1D, IL31RA, STC2, EPO, THPO, DES, OGN, CXCR5, SEMA4D, CXCL17, IL12RB1, IL17RD, TNFSF13B, CSF3, CD79B, MIA, OPRM1, CSHL1, LCN6, LEP, ADAR, TEK, INHA, SOCS1, TNFRSF25, HLA-DQA1, THRA, FGFR3, INS-IGF2, IL24, GPHB5, PGC, TYK2, CMTM5, TAPBPL, ABCC4, HSP90AA1, BPI, NTF4, PTGER4, NFKBIB, TMSB10, APOBEC3G, LECT2, BACH2, FIGNL2, SOCS3, PTGDR, TNFSF4, MLNR, ADM, FCGRT, GDF6, POMC, PIK3CD, CASP3, DEFB132, CTF1, TNFRSF13B, TYMP, BMPR2, FLT3LG, RNASE7, EDN1, NOD2, EPOR, DEFB121, OXT, LTBP2, AZGP1, PRDX2, ACVRL1, IL16, IL2RA, QRFP, DUOX1, RXRB, NR5A1, NCK1, S100B, IFNGR2, HLA-B, CD320, IL19, CCL4L2, IL5RA, EPGN, AP3B1, NPFF, VGF, PSMD7, SLC11A1, GLP2R, IL7R, ERAP1, S100Z, TGFBR2, NEDD4, CELA1, IFNGR1, IL26, IRF1, S100A10, SLIT1, IL1B, PTH2R, FLT3, NR0B2, CCL4, IL17RC, SCT, UBR1, PAEP, F2RL1, APOM, HDGF, C3AR1, MTNR1B, CETP, ULBP2, IL1A, GH1, SLC29A3, LTBP3, IGF1, CD3E, NR2F6, NPR3, OAS1, PSPN, PPBP, LACRT, TBK1, AZU1, GDF7, RIGI, PLXND1, NR2E3, PGLYRP4, STC1, IL7, CCL1, HLA-DRB5, NGFR, CCR7, IL10RA, CXCL13, GLP1R, CXCL11, PLXNA4, TNFRSF1A, GHSR, IFI30, PLTP, TNFRSF9, LEPR, ACTG1, IL38, DHX58, GREM1, PSMD6, SST, BCL10, AKT1, APOBEC3H, RELB, MAPK8, HLA-DRB1, PTHLH, PAK4, CRABP2, CD72, CACYBP, IFITM1, CBLC, NFATC3, TANK, SERPINA3, IL20RB, HLA-A, LEFTY1, IL37, MCHR2, CCL16, VTN, DEFB1, RBP1, OXTR, SEMA6A, FGF17, NCK2, PSMD4, PDYN, GZMB, CD14, SOS1, NR4A1, KLRK1, OSMR, PLXNB2, CCL17, SPP1, IREB2, FPR2, IGF1R, CHUK, NFATC1, HNF4A, TNFSF11, F2R, IL17B, EDNRB, ROBO3, INSL6, FAM3B, PRTN3, LCN10, INHBB, CXCL5, GPHA2, PPP3CA, CCL19, FASLG, AKT2, CCL2, GNAI1, DEFB128, CMA1, CRHR2, FGR, SLC10A2, NPPB, ZC3HAV1, VIPR1, HCK, IKBKE, OPRL1, SYK, EGF, JUN, INSR, SSTR2, TNFRSF13C, BMP2, S100P, NFKB1, BPIFB1, IL20, CX3CR1, ADRM1, CRLF3, TLR2, FPR1, ACO1, PLAUR, JAG2, CD209, RASGRP3, NPPC, PIK3R2, TNF, CER1, IL20RA, BRAF, CCL23, KLRC1, BPIFC, KNG1, GNLY, ELANE, IL12A, BST2, SH3BP2, RASGRP1, DEFA6, BPIFB4, ADRB1, PSMD5, LAT, HLA-DRA, RXFP3, SEMA6D, AEN, RARA, EED, HDAC1, ANGPTL6, S100A5, IGF2, HRAS, FAS, IL17C, TINAGL1, IL17F, HTR3E, FGF18, CD1A, CD4, CBLB, SOS2, SDC1, SORT1, LTA, IL34, PGR, IL36A, APLNR, CGB2, MLN, CD81, ARG2, VIM, TRIM27, VIP, GPR17, PTPRC, S1PR1, DMBT1, LCK, TIE1, DEFB129, PSMD1, MX2, NR4A2, PLXNA2, RFXANK, CXCR1, CRIM1, IGF2R, PTH1R, CALCA, GRP, FGF23, IL10, ROBO2, TNFSF14, AGRP, MASP1, HSPA1L, APOBEC3A, MET, BPIFA1, PTAFR, S100A1, ADIPOQ, MTNR1A, ANGPTL5, CMTM7, CRIPTO, SDC3, NR3C1, BMPR1B, TSHR, NEO1, FABP5, NR4A3, S100A14, MMP12, SSTR5, SEMA3B, STAT3, TMPRSS6, LPA, HTR3D, MC1R, RABEP1, S100A12, ICAM2, TAP1, IL18R1, RAET1E, SLC40A1, CD48, SEMA3D, IL6R, TRIM5, IKBKB, NOS1, PTH2, MARCO, AIMP1, GKN1, INSL4, PROK2, GBP2, PLXNB1, CD70, NRG1, IL1R2, SHC2, STAB2, TG, TNFRSF6B, CMTM8, CCK, GRAP2, COLEC12, IL6, RNASE2, SEMA7A, FGA, VEGFA, INHBE, PTGER2, UCN3, NMBR, FLT1, LIMS1, ACVR2A, RBP5, ROBO1, DKK1, TSHB, SEMA4G, VIPR2, PLCG2, HFE, CCL18, NRG3, PNOC, BPIFA2, IL32, HMGB1, IL2RB, NR2F2, VEGFB, PLA2G2A, SEMA3A, TGFB1, ARTN, LCN9, RAC2, CDH1, TNFAIP3, RORA, FABP12, CCL21, DEFA4, MAP3K8, BTC, LHCGR, PDGFC, ANGPTL2, SLIT2, PGF, MPO, PAK6, DEFB123, DEFB119, SAA2, NODAL, ADIPOR1, THBS1, LCN2, ENDOU, INPP5D, TFRC, ESRRA, TNFRSF1B, TNFRSF11A, TNFSF18, DLL4, CR2, CRABP1, HSPA6, MUC5AC, TXK, GHRHR, TK2, GUCA2A, IL10RB, CCL26, HLA-DQA2, ZC3HAV1L, JAG1, FGF22, RAC3, SCTR, FCGR3A, CYLD, CD8A, EIF2AK2, EDNRA, FCN2, PSMC5, PLAU, FCER1G, PDCD1, NR1D1, DAXX

Column: 41598_2025_21754_MOESM3_ESM.xlsx-Table_S2-Unnamed_2
Genes (1018): SLURP1, PPP3R1, CXCL5, NOX3, PLCG2, CD1A, GHR, GALR2, SEMA4G, GCG, COLEC12, OPRM1, RXRA, TLR2, NEO1, F2RL1, PRLH, CTSG, SHC4, STAT3, PF4, ELAVL1, RNASE2, IGF2R, CD48, NRP2, HLA-DOA, CXCL14, CD1D, RXRB, OAS1, ZC3HAV1, PDGFD, SEMA6D, MSR1, GMFB, S100A5, SEMA4A, PGRMC2, TLR4, LIMS1, PSMC3, FABP6, CCL4, HLA-E, NR4A1, IL1B, CACYBP, GNLY, STC2, CCR6, SEMA6B, CLEC11A, ELN, HLA-B, HNF4G, IL13, GDF5, TNFRSF9, TNFSF13, STAB2, RFXAP, ADIPOR1, IL9, FGF3, TEK, LTA, ACO1, SEMA3D, PIK3R1, HAMP, INS-IGF2, PRLHR, TSHB, SDC2, MASP2, RAET1G, NFATC4, GDF3, GPHA2, BPIFA1, HSP90AB1, IL17RA, SDC3, BST2, CELA1, IL16, SECTM1, CXCL13, R3HDML, TSLP, NAMPT, ANGPTL6, GH1, SH3BP2, CALCA, B2M, ROBO3, OLR1, NFATC3, XCL1, PTGER1, MIA, RHOA, FLT1, DEFB128, UBR1, BRAF, ZYX, FAM3B, PTGDR2, PI3, LCK, IRF5, IL10, PTHLH, ADRB2, TAP1, TAC1, IL17D, BPIFB1, RORA, IFNGR2, BPIFA2, DEFB135, AEN, MIF, GAST, NRG4, LALBA, AVP, CD3E, DEFA6, SEMA3G, CD70, TRPC4AP, CCK, LPA, TRHR, GRP, DEFB1, NOS2, THRA, MC2R, PRKCB, AKT1, BPIFB6, OGFR, LTBP2, CCRL2, HLA-A, BMP1, MAP3K14, CD320, DEFB129, NMB, NFKBIZ, IFNG, SOS1, SH2D1B, SOCS3, CBL, CHUK, DMBT1, LRP1, SOCS1, ADIPOQ, GALP, MTNR1A, CD3G, SYK, CX3CL1, FGF12, TRIM27, CGB2, IL10RA, CMTM3, FPR1, FGFR1, AVPR1A, CCR8, HLA-DOB, AKT3, PSMB8, HTR3A, MAPK8, ESR1, IL17F, FLT3LG, PPBP, IL34, GNRHR, LYN, TYMP, PSPN, FGF22, ULBP2, APLNR, KRAS, PIK3R3, SRC, JAG2, NPFF, IL22RA2, TNFSF4, LEPR, JAK1, S100A2, FGFR4, S100A6, TINAGL1, TAP2, ICAM2, PLXNA1, NPR1, RASGRP3, RAC2, CXCL16, SEMA3A, PLXNA4, NCK1, TNFRSF10A, IL36A, PPP3CC, VIP, NTF4, S100A14, TBK1, ADM, ULBP1, ANGPTL1, GHRL, HLA-DRB5, MAP3K8, CRLF3, NR2F6, BMP8B, FGF23, PCSK2, GNRH2, ITGAL, CRIPTO, NR1H2, PLA2G2A, NOD1, GLP2R, UMODL1, IL2RA, OBP2B, INHBA, SHC3, CTF1, PRKCQ, SEMG2, FIGNL2, ULBP3, CXCL2, TFRC, TNFRSF13C, MLN, CSRP1, KDR, MCHR1, BTC, HLA-DMB, MUC5AC, BMP6, NOD2, FCGR3A, ZC3HAV1L, NRG2, PRL, ARG2, CNTF, FGF1, NCOR2, RASGRP1, MC1R, CSF1, CORT, IL36R, TGFB2, DCK, HLA-F, CXCR5, VIM, TLR3, ROBO1, PPARA, DCD, PDGFRA, VEGFC, ESM1, RXFP3, NFYB, MUC4, PIK3R2, SCG2, CCL16, GAL, CCL27, DEFB124, SHC2, PLXNB2, IL15RA, EDN1, NOS1, SCTR, SLIT2, IL21R, GDNF, MMP12, IL23A, CCL26, CALCB, CXCL3, BPIFB2, ACTG1, HLA-G, CSF1R, GMFG, CD79A, PPP3R2, IL1R2, SSTR2, FSHB, WFDC2, CCR4, HTR3D, TOR2A, IFNAR1, PSMD7, CRHR2, CRHR1, AGTR1, SAA2, PTN, LECT2, GDF6, THPO, THRB, FSHR, INS, TK2, CTLA4, OPRL1, CMTM2, SORT1, CCL24, ANXA6, LEAP2, CALCRL, PIK3R5, GBP2, TNFSF14, NPY, IL18, IL31RA, ADRM1, CETP, BPI, SLC29A3, NENF, NR0B2, NCR2, APOM, PPP3CA, CMTM1, PRDX1, LTB4R, SEMA6C, OXT, CCL22, GALR3, FGF4, UNC93B1, IL6R, DEFB136, IKBKE, RAET1L, DEFB127, SEMA7A, OSMR, LTBP1, ENG, CMA1, DEFB115, IL37, BMP3, HSP90AA1, PIK3CA, NGF, KLRC1, UBXN1, TRAF3, NR1I2, RBP7, TNFRSF19, DKK1, BMP2, MALT1, TGFA, TGFBR1, GPHB5, GRAP2, CDH1, CD1E, OASL, IL17B, AZGP1, FGF20, AGT, SEMA4F, JUN, ANGPTL5, AIMP1, MAP2K1, CCL19, TRIM5, SERPINA3, SLC10A2, NPPA, PROC, ANGPTL4, FAS, SFTPD, CAT, LCN8, PGLYRP3, LMBR1, CCL2, IGF1, PDGFB, TFR2, FGF18, RBP1, GUCA2A, CD8B, PLXNA2, AGRP, THBS1, PTPRC, TGFB3, RBP5, GDF2, PPARG, BCL10, RAET1E, DEFB123, NR4A3, ADCYAP1R1, GZMB, GDF15, CCL23, GDF10, STC1, PLXNB1, SEMA3E, CXCL1, PSMD13, PGLYRP1, PPIA, NFYC, CALCR, TNFRSF18, NDRG1, FCGRT, LHCGR, OPRK1, IGF2, IL12A, RNASEL, ENDOU, CXCL9, PDIA2, OPRD1, FGF19, IFNAR2, PGF, CMTM5, MX1, TAPBPL, IL20RA, TGFB1, IL26, FABP3, GLP1R, SYTL1, PTGER2, SCT, SEMA5A, ESRRG, BMP8A, RBP4, NFKBIE, TRH, LCP2, SEMA4B, APOBEC3A, CD40, PRF1, EBI3, RABEP1, ESRRB, HRG, TNFSF9, TACR1, SSTR5, JAG1, FABP5, EPOR, F2R, PAEP, S100A13, LHB, S100A10, UTS2, S100P, PDK1, TCF7L2, CSF3, LCN12, S100B, NCR1, HRAS, CSK, AZU1, BMP4, PAK6, NOX5, CXCR6, EIF2AK2, MTNR1B, SEMA3C, TXK, LEFTY2, CXCR4, NFAT5, HTR3C, LTBP3, MX2, CER1, NR5A2, IFNA2, MC3R, CD72, CCR7, BDNF, DEFA1, CSHL1, HSPA5, A2M, KNG1, TGFBR3, HLA-DRB1, IL7, NPPB, INHA, CLDN4, DEFB116, PLAU, INSL6, GREM1, ACVR2A, CSPG5, PSMD3, PTGDS, DEFA4, CCR10, CCL20, NODAL, EDNRB, CD244, CHIT1, TNFRSF17, NR1D2, SCGB3A1, ACTA1, S100A11, FPR2, CYLD, IL19, MCHR2, ARRB1, PSMD6, TGFBR2, NR2E1, SEMA6A, PPY, CCL21, RNASE7, PRTN3, CCL4L1, IL22RA1, ZAP70, CCL17, IL24, CSF3R, BPIFA3, NRTN, NR1D1, GDF7, FAM3D, IFNGR1, BPIFB4, AP3B1, IL11, SEMA3B, CMTM7, MAPT, IFITM1, MDK, SEMA5B, RARG, CD86, HLA-DQA2, NR2F2, LTBP4, RFXANK, MET, TAPBP, VCAM1, NCR3, LYZ, CD4, ELANE, SPP1, NFYA, EGF, TNFSF18, QRFP, PNOC, GFAP, IL5RA, HLA-DPB1, DAXX, EGFR, RAC3, NEDD4, TNFSF10, HLA-DPA1, LBP, LANCL1, DES, TNFSF11, VAV3, VIPR1, CRP, ACVR1C, NR2E3, GIPR, IL27, IGF1R, GHRHR, JAK2, ESRRA, CMKLR1, CDK4, BMPR2, EDN2, SEMA4C, RXRG, LMBR1L, MMP9, NRP1, MPO, CYSLTR2, CD247, HGF, CXCL17, IL36B, AMH, LEP, CCL1, CIITA, MARCO, FABP7, TNFRSF6B, IL33R, FGF2, PDGFRL, BCL3, NFKBIB, TNFRSF11A, APOD, IL18R1, AGER, INSR, C3, CMTM8, EPGN, INSL3, PML, LTBR, CD14, SEMA4D, RIGI, CRLF1, LTB, NR3C2, CTSB, ISG20, LCN10, CTSS, BLNK, APOBEC3H, PTGER4, FCN2, TNFRSF21, SLC40A1, NMBR, IL17RC, CRIM1, CD8A, FGR, CBLC, HLA-DRA, POMC, PRLR, FGF21, LTF, TYK2, SDC4, CX3CR1, NRG3, SLIT1, TG, PDCD1, CHGA, CBLB, C3AR1, IRF7, SPAG11B, TNFRSF11B, SDC1, TEC, CXCR1, RAF1, FGF5, PTGDR, BMPR1A, ANGPT1, PGR, GREM2, PLXND1, CXCL11, HMOX1, CSF2, EDNRA, AHNAK, NFATC1, HLA-DQB1, PF4V1, DEFB132, PCSK1, NR3C1, ITGB2, GHSR, FGF6, LGMN, FOS, CMTM6, TSHR, PGLYRP4, NPPC, LCN6, HDGF, GPR17, LAT, TNFAIP3, PLSCR1, FGF17, MICB, IREB2, S100A7, APOBEC3G, IL27RA, CD79B, TUBB3, KIR2DS4, BACH2, SEMA3F, NGFR, PTK2, IL20, HSPA1B, VEGFA, IL11RA, KLRK1, LIFR, CXCL12, PGC, MANF, IL4R, HSPA2, KLKB1, VEGFB, RORB, HTR3E, VAV2, LCN2, EDN3, OXTR, PROK1, PSMD1, XCL2, BPIFC, TANK, NR4A2, IL22, CCL25, MAPK3, UCN3, LCN9, C5AR1, PAK4, WFIKKN1, GH2, CSF2RB, GNAI1, CANX, PTAFR, KCNH2, CXCR2, PRDX2, S1PR1, ABCC4, CRABP2, PLAUR, RLN3, CLEC4M, DHX58, HMGB1, IL17C, SLC22A17, GRN, PAK1, CCR3, MAP2K2, IL38, CCL5, IL1R1, PRKCG, IL12RB1, VDR, TNFRSF1A, S100A12, PROK2, FGF11, PSMD5, NRG1, CCL11, STAT1, IL7R, RAC1, PDF, LACRT, FGFR2, SST, CASP3, TNFSF8, IFI30, ARTN, NLRX1, DUOX1, PRKCA, CCL4L2, VTN, INPP5D, PTGFR, TNFSF13B, FLT3, FGF7, GIP, PTH1R, CDC42, PAK2, PPARD, PTGS2, CCL3, RARA, RORC, CD209, IGH, ORM2, PGLYRP2, PSMC1, PLXNC1, BMPR1B, CD81, HNF4A, REG3G, FYN, HLA-DMA, FCER1G, NR1H3, SOS2, XCR1, HCK, PTH, FGFR3, IRF1, LEFTY1, CGA, LGR4, HSPA6, NFKBIA, INHBE, FASLG, PDGFRB, HLA-C, INHBB, TMPRSS6, HFE, CCR9, BMP5, PTH2, EPO, AKT2, TNF, CCL18, S100A9, FGA, NFATC2, IL17RD, ISG15, LGR6, CRABP1, DEFB119, RELB, NOX4, TIE1, IL32, DEFB121, TNFRSF13B, NR1H4, NPR3, ANGPTL2, HLA-DQA1, INSL4, S100A1, S100A3, TMSB10, IL6, VGF, WNT5A, SLC11A1, FLT4, CD74, PYY, ACVRL1, PSMD4, GKN1, PTK2B, BMP7, NR2F1, HDAC1, IL2RB, IL1A, CHP2, LRSAM1, COLEC10, ADRB1, IL10RB, DLL4, CCR1, PTH2R, CARD11, MBL2, CCR5, OSGIN1, FGF8, SSTR1, TNFRSF12A, RETNLB, NTF3, MASP1, OBP2A, BIRC5, KL, EED, HSPA8, PDGFC, VIPR2, FGF14, TNFRSF8, IL17RE, AQP9, MLNR, MAPK1, TNFRSF1B, FURIN, PENK, ERAP1, IKBKB, S100Z, PSMC5, TNFRSF25, NCK2, FGFRL1, NR5A1, ANGPT4, CR2, IL20RB, PIK3CD, TNFRSF4, CHGB, PLTP, OGN, HSPA1L, FABP12, PDYN, MICA, ROBO2, SAA1, NFKB1, PSMD2, ADAR

Column: 41598_2025_21754_MOESM3_ESM.xlsx-Table_S4-Tables_S4_FINNGEN_R10_E4_GRAVES_STRICT_Cohort_eQTLs-GWAS_SMR_Analysis_Results; 41598_2025_21754_MOESM3_ESM.xlsx-Table_S6-Tables_S6_eQTLs-GWAS_Validation_Results_eQTLs_SMR_Analysis_by_FINNGEN_R10_E4_GRAVES_OPHT_STRICT_Cohort
Genes (769): MCHR1, IL1R2, SEMA3C, MANF, ARRB1, TIE1, S100A13, ESRRA, MPL, ADAR, HMGB1, CXCL6, TNFRSF10A, LTA, NRP1, EED, OASL, HGF, CRIM1, ADRB1, ADM2, S100A6, HLA-DQA2, IRF3, VEGFA, IL32, GPI, CD3E, TNFRSF9, PLXNB1, B2M, TNFSF12, INSL3, HSPA4, NFYA, PROK2, FGFRL1, FGF2, TG, BMPR2, PIK3R5, CETP, MAPK14, CXCR1, VCAM1, PIK3CA, LTF, CSRP1, SOS1, NOD2, PSMD11, CD8A, NR1I2, CD1E, MAPK8, CD22, NR1D1, IL7R, NFATC3, BACH2, CD1D, NFKB1, CCR7, NDRG1, MC1R, EDN3, UNC93B1, TNFRSF13C, FAS, FCGR3A, S100A10, SEMA6C, NR1H3, HLA-A, PTGER4, CYSLTR2, RSAD2, CCL28, CSF1, BCL3, CMTM5, TNFRSF10C, IFIH1, CTSL, IL15RA, TNFSF13, CARD11, RLN1, ACVRL1, CD8B, TANK, CMTM1, IREB2, CCR6, PSME1, STAT3, CTLA4, ADRM1, PSMC5, TNFRSF8, S100A3, RLN2, SEMA4A, CASP3, TYMP, HLA-DOB, CLEC11A, TFRC, NR2C1, IL16, CD1C, DEFA3, CD247, PROCR, KRAS, GNRH1, PAK1, RNASE3, VIM, HLA-DRB1, IL34, SOS2, CTSG, DES, MR1, DUOX1, AKT1, FCER1G, CMTM2, LANCL1, AGRP, TLR4, BID, CCL2, OPRL1, AGER, SLC29A3, IL1RAP, LEAP2, SHC2, GPER1, LCNL1, SEMA4G, HLA-DQA1, PPP3CA, TNFRSF21, RARA, TMSB10, IL15, PSMD3, IL6, ANGPTL6, TGFBR2, LCN2, PROC, GHRL, IFI30, PPP3R1, ACVR2A, ORM2, PDGFA, CKLF, PF4V1, NMB, IKBKB, JAK1, SPP1, BPI, NEO1, MAP3K8, S100A9, MSR1, PTGFR, MIF, APOM, PTX3, TNFRSF14, ZC3HAV1, GDF7, MAP2K2, ERAP1, NFATC4, GH1, MICB, S100A12, NFYB, CXCR4, PPARA, BRAF, ROBO1, NR4A2, FCGR3B, CREB1, ILK, CD244, OGFR, NR1I3, JAK2, BPHL, SEMA4B, CD28, ACVR2B, LTBP3, HSPA8, CTSB, PIK3CB, LCN12, POMC, CD14, OXTR, TK2, HSP90AB1, KLRK1, TNFAIP3, RARB, SOD1, TNFRSF1A, APOBEC3A, HLA-B, PIK3R1, PLSCR1, ITGAV, PPARD, MAPT, CCL8, PLXNA1, LEFTY1, NUDT6, CIITA, CD40, SORT1, RORA, IL17RB, HLA-DMA, CSF3R, TNFRSF18, RXRA, IFNGR1, TGFBR3, CXCL10, FGF17, IL12RB2, SYTL1, APOBEC3C, BMP1, LEPR, C5, NCR3, NR6A1, ICOS, HBEGF, ENDOU, CD86, SDC2, HLA-DQB1, KLRD1, ELANE, RETN, IL1R1, KLRC1, S100A1, IGF2, HLA-DRA, CTSS, IL27RA, IDO1, TRIM5, TNFRSF19, TNFSF14, SH2D1B, AHNAK, FGFR1, RNASE2, NFAT5, AMH, S1PR1, UTS2, CCR10, DDX17, NRG1, PLAU, EDN1, IL21R, SEMA4D, CSK, GBP2, NR2C2, CD3G, APOBEC3H, PSMD8, ACVR1C, ENG, COLEC12, PSMD2, OAS1, FGFR2, KIR3DL2, PSMC6, PI3, C3AR1, BMP6, GNLY, KLKB1, ECD, LCN8, TNFSF8, SLPI, PDF, PLTP, GRN, SEMA6A, PLXNC1, PTGER2, HLA-DMB, RASGRP3, HSP90AA1, MASP2, FGFR4, FAM3D, CD72, RFXANK, CSF1R, TNFRSF10D, XCL1, PGF, KCNH2, C8G, RXFP2, MAVS, APOBEC3F, CBLB, IRF5, TEC, FPR1, ISG15, WFIKKN1, PLXND1, C3, JAG1, CXCR6, PDK1, IL23A, GLP1R, CHUK, MX2, ADIPOR1, CXCR2, IFNAR1, SRC, PRTN3, ROBO3, IGF2R, HDGF, F2RL1, ZAP70, AKT3, INHBB, VEGFB, CDK4, ISG20L2, CCR3, ESR2, FURIN, FCGR2B, NENF, PLXNA2, IFNG, KIR2DL4, CCRL2, VAV3, RBP5, RELB, S100P, GDF15, FABP6, CCR9, CD48, UBR1, HLA-DOA, PSMD5, CHIT1, PTPN11, HLA-DRB5, CMTM6, CR2, PRDX1, PSMD4, TGFB3, RAF1, PRDX2, NFKBIE, MX1, CXCL5, HSPA6, PAK2, IL17RC, CD320, PAK4, LMBR1L, CLCF1, CRHR2, FGF9, GRB2, AQP9, ERAP2, C5AR1, PLCG2, TRPC4AP, IL4R, JUND, NAMPT, IFNLR1, PLAUR, UTS2B, IL2RA, ABCC4, TYK2, GREM2, AIMP1, TAP1, ACKR2, PTAFR, LGR4, PML, TGFB2, PTK2, MICA, BMP4, VDR, IL27, XCR1, HLA-E, TAPBP, HSPA1L, THRB, RABEP1, FLT4, LTB4R, UMODL1, PDIA3, IL20RB, LTBR, TNFSF13B, DHX58, EGF, NPPA, FABP5, FGR, OLR1, PDGFB, ADM, CD209, CD81, ITK, LTBP4, FYN, ACO1, TRAF3, PPP4C, GMFB, CD3D, FGF11, INSR, KIR2DS4, CMTM8, NFKBIZ, IL17RE, CCR5, FAM3C, MAPK1, SCGB3A1, CCR8, IL10, RAC2, RELA, JAG2, CSF2RB, HLA-F, FAM3B, SH3BP2, ORM1, IL11RA, ANGPT4, LRSAM1, AKT2, TYROBP, ESR1, IL10RB, TGFBR1, NCK2, RBP7, TPM2, SEMA7A, IL12RB1, HDAC1, MAP3K14, PRKCB, MAP2K1, IRF1, IL4, RNASEL, INPP5D, GIPR, TFR2, NFATC2, AP3B1, HLA-DPA1, TNFRSF4, RASGRP1, LEP, CCR4, TBK1, IL18RAP, IL17RA, CXCL9, PPP3CC, IL1B, APOBEC3G, LTB4R2, ZYX, KLRC3, RAC1, CXCL16, S1PR2, SHC1, TXK, BST2, NODAL, SECTM1, NLRX1, SOCS1, FOS, PSMC2, PRLR, IGF1R, PRKCA, VAV1, CMKLR1, BMP2, STAT1, S100B, TNFRSF25, TLR2, GMFG, A2M, THBS1, CLDN4, TAPBPL, LCN10, RORC, IL7, PTGDS, IL31RA, PIK3R3, ITGAL, CELA1, TCF7L2, TNF, CD70, PRF1, RFXAP, TMPRSS6, ADRB2, SBDS, ACKR3, HLA-G, TSHR, CX3CR1, ADIPOR2, CXCL1, VAV2, IL33R, F2R, SKIC2, TNFRSF10B, TRIM22, HSPA1B, HCK, HCST, GZMB, CYLD, PIK3CG, SP1, IL1RN, PDGFC, NEDD4, TAP2, NCK1, PLXNA4, KIR2DL3, PPIA, SEMA6B, MALT1, PIK3CD, SFTPD, CD1A, NOD1, NOS2, ACVR1B, IL10RA, TLR1, ACTG1, NR3C1, NFATC1, RFX5, JUN, BIRC5, ICAM1, IL18, LTBP2, HLA-DPB1, TEK, CBL, TNFRSF13B, SLC22A17, MAPK3, FCGRT, NR1H2, NR3C2, IL18R1, S100A11, CMTM4, HFE, MUC4, ANXA6, RIGI, BMPR1A, ZC3HAV1L, TNFRSF1B, HTR3B, TLR3, CD1B, EIF2AK2, PDCD1, GRAP2, PGLYRP2, PTPRC, AEN, BMP8B, HSPA5, KL, RARG, CACYBP, HRAS, TOR2A, CDC42, PTK2B, TNFSF10, KIR3DL1, LYN, TXLNA, LILRB3, DAXX, SEMA4F, LTB, PSMD7, CCR1, IL24, IFNGR2, HLA-C, PPARG, HTR3A, ALB, CD79B, NRP2, PSMD13, IL12A, CXCR5, PLXNB2, MMP9, FABP3, TNFRSF11A, S100Z, FASLG, VIPR2, LYZ, SDC3, ISG20, NRAS, SLC11A1, ITGB2, CMTM7, CRLF3, ICAM2, APOD, GDF11, SEMG1, NFYC, IFNL1, CMTM3, KLRC4, PTGS2, PSMB8, NR2F6, LGR6, IFNAR2, PTGDR, IL17D, PRKCQ, LGMN, DCK, CDH1, BMP8A, NGFR, PSMD6, PDGFD, EPOR, ANGPT1, VIPR1, PSMC3, GPR17, SLC40A1, LCP2, IL6R, PLCG1, SDC4, PTGDR2, TNFSF4, CHP1, MPO, DEFA4, HMOX1, IL2RB, PTH2R, ESM1, PSMD1, BCL10, SYK, LRP1, ULBP2, GFAP, CCL25, CD4, S100A8, LMBR1, OSGIN1, CRABP2, NCR1, NFKBIA, TRIM27, XCL2, BECN1, KIR2DL1, PGLYRP1, FLT1, MARCO, PF4, GNAI1, IL6ST, FPR2, SEMA3A, FLT3LG, GSK3B, CAT, CANX, THRA, IFITM1, IL23R, NR1D2, EREG, CALCRL, TGFA, TNFRSF17, GDF9, IRF7, KLRC2, CHGB, FLT3, SEMA5A
